Source: Rummagene, which extracts columns of genes from supplementary tables. Genes are given as human symbols even where the study used another organism, and not in the table's order.

Genes (10): BCL2 CXCR4 IL4 COL1A1 SOX9 TNFAIP6 IL10 IL5 VEGFA IDO1
Column: 41598_2021_98711_MOESM1_ESM.docx-0-Primer
Caption: The average size of in vitro 3D-cultured TMSC spheroids on days **1**  Supplementary Information

Paper: PMC8486762
